Paper: PMC9046667
Gene lists read by software from the paper's tables and supplementary files (Rummagene). Names were converted to human gene symbols, whatever the organism studied; row order is not kept.

Column: Table_1.xlsx-Sheet2-Table_S1_Genes_included_in_gene_sets_1-4
Caption: Set 4 (GSE45739_UNSTIM_VS_ACD3_ACD28_ STIM_NRAS_KO_CD4_ TCELL_DN). Genes included in Gene Sets 1–4 were summarized in **Table S1**  Click here for additional data file
Genes (200): ABCA1, ACAT2, ADAM28, ADAM8, ADRA1A, AKR1B15, ALDOA, ALDOC, ANGPT2, ANKRD37, AOPEP, APBB2, APBB3, APOC3, AQP9, ARG1, ARPP19, ASB15, ATF5, ATP6V0A1, ATXN7L1, B3GNT5, B4GALT1, BASP1, BEND6, BEX3, BHLHE40, BLCAP, BRI3, BZW2, CAV1, CAVIN1, CCDC97, CCL4, CCRL2, CD109, CD80, CDH1, CDKN1A, CEBPB, CHD7, CHKB, CHST1, CISH, CPED1, CPSF7, CRABP1, CREB5, CRTAM, CSF1, CSRNP1, CTPS1, CXCL14, CXCL3, CYLC2, CYTH1, CYTIP, DAB2, DDIT3, DUSP16, DUSP4, DUSP6, ECHDC3, EDF1, EDN1, EHBP1, ELK3, ELL, EMCN, EMILIN2, EPHA2, ETS2, F2RL2, F3, FKBP11, FLCN, FOSL1, FXN, FZD2, GAL, GCH1, GCNT1, GPAT3, GPR137B, GPR19, GPR25, GRINA, H1-4, HAL, HCAR2, HILPDA, HLA-B, HMGA2, IL1B, IL7R, IRS2, KBTBD13, KLF7, KLHL25, LDB2, LDHA, LGALS3, LXN, LYAR, MAFF, MAFK, MARF1, MED7, MIF, MMP10, MMP2, MRTO4, MSH3, MYCN, NDRG1, NFAT5, NFIL3, NLRC5, NOTCH4, NT5E, NYX, OGA, PAXBP1, PCGF5, PLA1A, PMEPA1, PNRC1, PPARD, PPP1R3G, PROCR, PRPS1L1, PRUNE2, PTGS2, RAB19, RBM42, RBMS1, RBP7, RESF1, RHOV, RNF149, RPL39L, SCHIP1, SCN5A, SDC4, SEC62, SERTAD1, SF3A3, SH3PXD2B, SHFL, SIX6, SKI, SLC15A3, SLC16A3, SLC25A33, SLC2A1, SLC60A2, SLC7A6OS, SLC9A5, SLCO4A1, SMAD7, SMOX, SOD2, SORBS1, SPHK1, SPP1, SPRED2, STS, STX7, SYCP2, TBC1D14, TEC, TECPR1, TES, TESMIN, TLR2, TM4SF1, TNFAIP3, TNFAIP6, TNFRSF12A, TP53BP2, TP53I11, TPI1, TREM1, TRIB3, TRPM8, TUT7, UACA, UBXN4, UCK2, USP53, WBP1L, WDR91, WTAP, WWP2, XBP1, ZFP36L1, ZMIZ1, ZNF18, ZNF473, ZNF76

Column: Table_1.xlsx-Sheet2-Unnamed_1
Caption: Set 4 (GSE45739_UNSTIM_VS_ACD3_ACD28_ STIM_NRAS_KO_CD4_ TCELL_DN). Genes included in Gene Sets 1–4 were summarized in **Table S1**  Click here for additional data file
Genes (178): ADCY4, AIF1, AKIRIN2, ANK1, ANXA3, AP3B2, ARL4A, ARRB2, ASIC5, AZU1, BASP1, BBOF1, BEND7, BPI, BST1, BTNL8, C6orf163, CAMP, CAPN6, CAVIN4, CCDC197, CDC42EP3, CEACAM6, CEACAM8, CHURC1, CLDN17, CLEC7A, CLSTN2, COX4I2, CREB5, CREG1, CRISP3, CYSTM1, DEFA4, DGKH, DOK3, DYSF, ECHDC3, ELANE, ELOF1, ERG, FCGR3B, FGFBP1, FKBP1A, FKBP5, FOXI1, FOXO3, GABRR1, GABRR2, GFOD2, GJB6, GPR146, H1-6, H2AJ, HACD4, HERC3, HSD11B1, IGF2BP2, IGFL2, IL1RN, INHBA, INHBB, INSC, IRX4, KCNH3, KCNJ2, KLF1, KRTAP11-1, LCN2, LILRB3, LMTK1, LPL, LRRC4, LTBR, LTF, MAB21L3, MAF1, MAFG, MAG, MAGEA4, MAPK11, MAPK3, MARK3, MMP25, MMP8, MMP9, MS4A8, MXD3, NATD1, NCF4, NFIB, NIPAL1, NPL, NPTX1, ODAD4, OLFM4, OLIG3, OMG, OR2W3, OSBP2, PCOLCE2, PDLIM7, PGLYRP1, PGM5, PICK1, PLBD1, PLEK2, PLPPR2, PNRC1, PRTN3, PSG7, PTK2B, PYGL, RAB13, RALYL, RANBP10, RASGRP4, RBM38, RBPJ, RETN, RNASE2, RNASE3, RNF19B, RNF24, RUFY2, S100A11, S100A3, S100A9, SBNO2, SDR9C7, SEMA4A, SFRP2, SH3GLB1, SHKBP1, SHROOM2, SIRPB1, SLC1A5, SLC22A24, SLC22A4, SLPI, SOWAHA, SPACDR, SRPK1, SRRD, SRXN1, STC1, STYK1, SULT1B1, SYTL4, TAAR8, TAS2R1, TCN1, TERB1, THBS3, TLCD4, TLR5, TMEM132B, TRAK2, TRIM67, TSBP1, TUBA4A, TUBB2A, TUBB3, TUBB4B, UBAP1, UBTD1, UGT1A6, USP49, VASP, VPS9D1, VSNL1, WDR26, WFDC11, YPEL4, ZBED11, ZDHHC19, ZFP36, ZNF687

Column: Table_1.xlsx-Sheet2-Unnamed_2
Caption: Set 4 (GSE45739_UNSTIM_VS_ACD3_ACD28_ STIM_NRAS_KO_CD4_ TCELL_DN). Genes included in Gene Sets 1–4 were summarized in **Table S1**  Click here for additional data file
Genes (175): ACADM, ACOXL, ALG14, ALG5, ARHGAP42, ARL1, ATP5PF, B4GALT3, BHLHE41, BLNK, BUB1, BUB1B, C3orf52, CAV1, CCNB1, CCNB2, CD180, CD38, CDC20, CDC6, CDK1, CDKN3, CENPI, CENPM, CENPS, CEP128, CFAP263, CHAC2, CHEK1, CLPTM1L, COBLL1, COL24A1, COL4A4, CRELD2, CRYBA4, CXCR3, CXXC5, DCPS, DENND5B, DERL2, DERL3, DLGAP5, DNAJB11, DOCK3, E2F8, EAF2, EFCAB11, EFHC1, ERLEC1, FAABTP, FAIM, FAM174A, FASTKD1, FCRL5, FICD, FKBP14, FKBP3, GADD45GIP1, GALK2, GARS1, GEN1, GGH, GINS1, GLCCI1, GLDC, GMPPB, GNG7, GPLD1, GPRC5D, GPT2, H4C3, HIBCH, HMMR, HSP90B1, HSPD1, ITM2C, JCHAIN, KDELR2, KIF4A, KLHL14, LAX1, LIG4, LMAN1, MACIR, MAN1A1, MANF, MCEE, MKI67, MOXD1, MRPS14, MYDGF, MYL6B, MZB1, NARS2, NCAPG, NLRP14, NOC3L, NT5DC2, NUF2, OIP5, OSBPL10, OSTC, PARM1, PBK, PCLAF, PDIA5, PERP, PGM3, PHB1, PHGDH, PNOC, POLR3G, POU2AF1, PPIB, PRDM15, PRDX4, PTTG1, RAB30, RASGRP3, RNASEH2C, RNF121, RPN2, RRM2, SCG3, SDC1, SDF2L1, SEC11C, SEC24A, SEC61B, SEL1L3, SELENOS, SHCBP1, SLAMF7, SLC16A14, SLC25A4, SLC2A5, SLC35F2, SLC35F5, SLC38A5, SLC44A1, SLC7A11, SNRPG, SP140, SPAG5, SPATS2, SPO11, SRP54, SRPRB, SSPN, SSR3, STIL, SUB1, SUCLA2, TEX9, TIGD6, TLR10, TNFRSF13B, TNFRSF17, TOP6BL, TPD52, TRAM2, TRIP13, TXNDC11, TXNDC15, UBE2J1, UGT2B15, UGT2B17, UMAD1, UQCRH, VOPP1, WHR1, XBP1, ZBTB32, ZCCHC9, ZNG1A

Column: Table_1.xlsx-Sheet2-Unnamed_3
Caption: Set 4 (GSE45739_UNSTIM_VS_ACD3_ACD28_ STIM_NRAS_KO_CD4_ TCELL_DN). Genes included in Gene Sets 1–4 were summarized in **Table S1**  Click here for additional data file
Genes (197): ABCB1, ACOX2, ADGRG1, ADRB2, AGAP1, ANTKMT, AOAH, APMAP, ARHGAP26, ARPC5L, ATP8A1, AUTS2, B3GAT1, BCL7A, BFSP1, BNC2, BPGM, BZW1, C1orf21, CACNA2D2, CAMK2N1, CASZ1, CBLB, CCL4, CCL5, CCNA1, CD160, CD19, CD244, CD248, CD63, CD72, CD79A, CD8A, CD8B, CDK14, CDY1, CHST10, CHST12, CHSY1, CLCN6, CLIC3, CMA1, COLGALT2, CRIM1, CRTAM, CST7, CTSW, DBN1, DENND2B, DKK3, DLG3, DLG5, DNMBP, DYSF, EFHD2, ENC1, F2R, FAM3C, FASLG, FAT4, FEZ1, FYN, GALNT1, GALNT11, GALNT3, GAS7, GATAD2A, GFI1, GFOD1, GGA2, GNLY, GOLM1, GPR65, GSE1, GTF3C1, GYG1, GZMA, GZMB, GZMH, GZMK, HDAC9, HIP1, HLA-A, HLA-C, HLA-DMA, HLA-DMB, HOMER1, HOXC4, ID2, IL12A, IL2RB, ISG20L2, ITCH, ITGAM, ITPK1, KIN, KIR2DL1, KIR2DL2, KIR2DL3, KIR2DL4, KIR2DL5A, KIR2DS2, KIR2DS5, KIR3DS1, KLRC3, KLRC4, KLRD1, KLRF1, KLRK1, LAG3, LITAF, LYVE1, MAP3K8, MATK, MCTP2, MT1F, MTCL1, MVB12B, MXRA7, MYO6, NCR3, NIP7, NKG7, NME8, NT5E, NUAK1, NUDT11, P2RY14, PALLD, PAX5, PCDH9, PDE4A, PDGFA, PDGFD, PDLIM1, PHACTR1, PKIG, PLAAT3, PLCG2, PLEK, PLEKHF1, PLXND1, PRF1, PRSS23, PTPN12, PTPN22, PTPRB, PTPRK, QTMAN, RAB5IF, RABIF, RGS9, RHBDF2, RHOQ, RIT1, RNF40, ROR1, RRAS2, RUNX3, S1PR5, SCCPDH, SEMA4A, SERTAD3, SH2D2A, SIPA1L3, SLAMF7, SLC17A9, SLC1A7, SLC25A4, SLC2A1, SPARCL1, SPHK1, SPIB, SPON2, SPRING1, SSX2IP, STAG3, SYBU, SYNGR3, TBX21, TCF4, TGFBR3, TLE1, TLR3, TMEM97, TNFRSF9, TSPAN3, TSPOAP1, TTC38, UBB, USP11, VAV3, XCL1, YBX3, ZEB2, ZFTA
